Paper: PMC8945617
Gene lists read by software from the paper's tables and supplementary files (Rummagene). Names were converted to human gene symbols, whatever the organism studied; row order is not kept.

Column: advancesADV2020003661-suppl2.xlsx-S1-Table_S1_Gene_sets_of_OxPhos_inhibition_upregulated_gene_signatures_in_OCI-AML3_cells_cocultured_with_MSCs
Caption: Click here for additional data file
Genes (50): ABI3BP ADAM12 APP B4GALT1 BGN CAV1 CCN1 CD44 CFLAR COL1A2 COL3A1 COL4A1 COL5A1 COL5A2 COL6A1 COL6A2 COL6A3 COL7A1 CREB3L1 CTSS DCN DDR2 EFEMP2 FBLN2 FLRT2 FSCN1 IL6 ITGA3 ITGAV ITGB2 LOX LOXL2 LRP1 MFAP2 MMP1 MMP14 MMP2 MMP9 NOTCH1 NTNG2 PDGFA POSTN PXDN SH3PXD2A SPARC SPINT1 TGFBI TGFBR1 THBS1 TNC

Column: advancesADV2020003661-suppl2.xlsx-S1-Unnamed_1
Caption: Click here for additional data file
Genes (45): ADAMTSL4 ANXA2 ATP7A ATXN1L BCL3 CAPN2 CCDC80 CLASP1 CLASP2 COL1A1 COL27A1 COL4A2 COL8A1 CRISPLD2 CTSG ELANE FAP FLOT1 FN1 GAS6 HSD17B12 ICAM1 ITGA4 ITGAL KAZALD1 LAMB1 LAMB2 MMP17 MPZL3 NTN4 P4HA1 PLOD3 PTX3 QSOX1 SLC39A8 SMAD3 SMOC1 SULF1 SULF2 TNF TNFRSF1B VCAN VIPAS39 VIT VWA1

Column: advancesADV2020003661-suppl2.xlsx-S1-Unnamed_3
Caption: Click here for additional data file
Genes (50): ADAM12 ADM ADM2 B4GALT1 BRD2 CAV1 COL4A1 CTHRC1 CXCL8 CYBB DCN DLL1 EGR3 FLT1 FOXD1 FOXP1 GATA6 HES1 HMOX1 HSPB6 IL10 IL1B IL6 JAG1 KLF2 KLF5 LRP1 MICAL2 MMP14 NFE2L2 NOTCH3 NR4A1 NRP1 PDCD10 PLK2 PTGS2 RHOA ROCK1 SLC12A2 SLC12A6 SOS1 SOX4 TAL1 TGFBI TGFBR1 THBS2 TNC UNC5B WARS1 ZFP36L1

Column: advancesADV2020003661-suppl2.xlsx-S1-Unnamed_4
Caption: Click here for additional data file
Genes (50): ACTG1 ACVR1 AKT3 ANPEP ANXA1 ARID2 CCBE1 CCL2 CCN1 CFL1 CHD7 CHI3L1 CLIC4 COL3A1 CREB3L1 CX3CR1 DEAF1 EGLN1 ETV5 HDAC7 HHIP HMGA2 HPSE ITGAV ITGB2 JUN LDLR LMO4 LOX LOXL2 MEIS1 MET MFGE8 MIB1 MMP2 MTHFD1L NOTCH1 PDGFA SAT1 SDCCAG8 SEMA4C SPARC SPINT1 SPRY2 TGFBR2 THBS1 THY1 TIPARP VEGFC ZC3H12A

Column: advancesADV2020003661-suppl2.xlsx-S1-Unnamed_5
Caption: Click here for additional data file
Genes (50): ANGPT1 BCL10 BMP2 BMPR2 CDC42 CELSR1 COL4A2 COL8A1 DVL1 ECM1 FAP FN1 FZD1 GADD45A GPX1 HEG1 HIF1A HIPK2 HK2 HOXB3 JMJD6 KLF4 MEGF8 NEDD4 NPHP3 PIK3CA PKM PPARG PPP1CA PPP1R16B PRICKLE1 PRKCA PTGIS RARG RET RNH1 SASH1 SMAD3 SP1 SULF1 SYNJ2BP TJP1 TNFRSF12A TWIST1 VASP VEGFA XBP1 YWHAZ ZEB1 ZMIZ1

Column: advancesADV2020003661-suppl2.xlsx-S1-Unnamed_6
Caption: Click here for additional data file
Genes (48): ADIPOR2 AIMP1 ANXA2 ARID1A ATF2 CCM2 CXCR4 DLL4 EIF2AK3 ERAP1 FKBPL FMNL3 HHEX HIPK1 HSPB1 JUNB KRAS LUZP1 LZTS2 MED12 MIA3 MKKS MTHFD1 MYC MYH9 NAA15 NIPBL NPRL3 PAK1 PARVA PDPK1 PLXNB2 PRCP PTEN PTK2B RBPJ RRAS SCRIB SDC4 SEMA4A SPI1 STAT1 TMED2 TNF TNFAIP2 TRAF6 VEGFB WNT5A

Column: advancesADV2020003661-suppl2.xlsx-S1-Unnamed_7
Caption: Click here for additional data file
Genes (20): AAMP APOLD1 CC2D2A CEP290 CIB1 DICER1 FZD3 GJC1 GTF2I HLX HOXA11 IRX3 ITGB1BP1 MED1 NUS1 PDCL3 PFN1 PIK3R3 TYMP VASH2

Column: advancesADV2020003661-suppl2.xlsx-S2-Table_S2_Consistently_changed_promoters_in_OxPhos_inhibitor-resistant_AML_cells_treated_with_OxPhos_inhibitor_or_vehicle_in_vivo
Caption: Click here for additional data file
Genes (69): ACAD11 ACSF2 ADGRB2 AEBP1 ANGPTL6 ANXA2R APBA2 APBB1 APBB1IP ARPP21 ARSG ATG16L2 BCR BMF BTN2A2 BTN3A1 C16orf86 CCDC159 CCDC57 CCDC69 CCR8 CD1C CD37 CD48 CD72 CD8A CD8B CDH23 CDHR1 CDK5RAP3 CDKN2D CEACAM21 CEP128 CHAC1 CHD3 CORO6 CUL9 CUX1 DBNDD2 DDAH2 DDIT3 DDIT4L DGAT1 DNAJA4 DNAJC4 DNPH1 DOK3 EDEM1 EEF2 EEF2K EGR1 EML3 EPHB6 EPHX2 FADS3 FAM221A FBRS FLYWCH1 FOSB GAB2 GATA2 GFI1 GIMAP2 GLCCI1 MINDY1 MPIG6B PGGHG SINHCAF SMIM24

Column: advancesADV2020003661-suppl2.xlsx-S2-Unnamed_1
Caption: Click here for additional data file
Genes (75): AFDN GOLGA8A GOLGA8B GPC2 GPC3 GPR160 GPRASP1 GRAMD4 GRINA GRIPAP1 GRK5 GXYLT2 HAGHL HDAC6 HES4 HLA-A HLA-B HLA-DMA HLA-DRB5 HLA-E HLA-F HMGB1 HSBP1L1 IGLL1 INPPL1 ITM2C JUN KDM7A KLF7 KLHDC1 L3MBTL1 LETMD1 LHPP LTA MAN2A2 MAN2C1 MAP1A MAPK13 MDM4 MFAP4 MLLT6 MME MS4A15 MSH5 MSL2 MYO19 MYO7B MZB1 N4BP2L1 NAGLU NDST2 NKG7 NKTR NOP53 NOTCH3 P2RX1 P2RY11 PAK1 PCBP2 PCBP4 PHF7 PHYH PIGZ PKIG PKN3 PLAAT3 PLSCR3 PLXDC1 POLM PPIL2 PPP1R10 PSAT1 PTCRA PTMS RUBCNL

Column: advancesADV2020003661-suppl2.xlsx-S2-Unnamed_2
Caption: Click here for additional data file
Genes (66): PTP4A3 PTPRM RAB3D RABGEF1 RASA3 RELL2 REPIN1 RHPN1 RPL17 RPL24 RPL3 RPL34 RPL39 RPL5 RPL9 RPS11 RPS20 RPS29 RUFY3 SCGB3A1 SCRN2 SEC14L2 SEC31A SEPTIN8 SIRPG SLC25A42 SLC27A5 SLC2A4RG SLC3A2 SLC4A8 SLC7A11 SORL1 SPINT2 SSBP3 SSH3 ST3GAL1 STAG3 SYNGAP1 TARBP1 TCEA2 TEC TFDP2 THRA TM6SF1 TMEM26 TOMM7 TRAF3IP2 TSHR TTC32 TUBG2 ULBP1 UNKL VAT1 VIPR2 VOPP1 WDR13 YPEL3 ZBTB25 ZBTB4 ZDHHC24 ZMYM2 ZNF251 ZNF441 ZNF580 ZNF610 ZNF880

Column: advancesADV2020003661-suppl2.xlsx-S2-Unnamed_4
Caption: Click here for additional data file
Genes (80): AATF ABCE1 ABT1 ACAA2 ACAT1 ACAT2 ACIN1 ACLY ACTB ACTL6A ACTR2 ACTR3 ACYP2 ADA ADH5 ADI1 ADK ADNP ADRM1 ADSS2 AGGF1 AGPAT5 AHNAK AHSA1 AIFM1 AIMP2 AKAP1 AKR1A1 ALDH18A1 ALDOA ALYREF ANAPC11 ANKRD17 ANKRD40 ANP32A ANP32B ANP32E ANXA1 ANXA2 ANXA5 ANXA6 AP2M1 API5 APOBEC3G APRT AQR ARF3 ARF6 ARFGAP1 ARHGAP15 ARHGAP30 ARHGDIA ARHGDIB ARL4C ARL5B ARMC10 ARPC1B ARPC4 ARPC5 ARPC5L ARRDC3 ASCC3 ASF1A ATAD3A ATF7 ATG3 ATG5 ATIC ATP1A1 ATP1B3 ATP2B1 ATP5PF AURKAIP1 AVEN BAG2 BAK1 BANF1 BAZ1B BCAP31 TLE5

Column: advancesADV2020003661-suppl2.xlsx-S2-Unnamed_5
Caption: Click here for additional data file
Genes (81): ABRACL BACC1 BHLHE40 BIRC5 BRIX1 BSG BUB3 BUD31 BZW1 C12orf75 C1QBP C1orf122 C9orf78 CACYBP CALM1 CALM3 CALR CANX CAPN2 CAPRIN1 CAPZA1 CARNMT1 CBFB CBX3 CBX5 CCDC124 CCDC47 CCDC86 CCNA2 CCT2 CCT3 CCT4 CCT5 CCT6A CCT7 CD320 CD53 CD55 CD59 CDC123 CDC42 CDC45 CDC6 CDCA2 CDCA5 CDK2 CDK2AP1 CDK2AP2 CDK4 CDK6 CDKN2AIP CDV3 CEBPZ CENPW CEP55 CEP85L CFAP298 CFL1 CHCHD3 CHCHD4 CHTF8 CISD2 CMSS1 COA3 FAM174C HYPK MCUB MCUR1 METTL26 MPC1 NDUFAF6 NDUFAF8 RAB5IF RABL6 RGCC SELENOH SMIM15 TEX30 TIGAR TMA7 TSR3

Column: advancesADV2020003661-suppl2.xlsx-S2-Unnamed_6
Caption: Click here for additional data file
Genes (81): CISH CKAP2 CLEC4A CLIC1 CLPTM1 CLTA CMPK1 CNBP CNIH2 COPS3 CORO1A COX5B CREB3 CRIP1 CSE1L CSRP1 CSTB CSTF1 CTDSP1 CTSC CUL2 CXCR3 CXXC5 CYB5B CYC1 CYCS CYFIP2 CYP51A1 DAPK1 DARS1 DBI DCP2 DCTPP1 DCUN1D5 DDB1 DDI2 DDIT4 DDX1 DDX27 DDX39A DDX49 DDX5 DEK DENR DHCR24 DHCR7 DHX9 DNAJA1 DNAJB11 DNAJB12 DNAJC13 DNAJC2 DNAJC7 DNAJC9 DNLZ DOCK11 DOCK2 DOCK8 DPP3 DPYSL2 DRAP1 DRG1 DSCC1 DTL DTX1 DTYMK DUSP23 DYNC1LI1 DYNLL1 EBP ECHDC1 EED EEF1A1 EIF2S1 EIF3B EIF3J EIF3M EIF4A1 EMC8 NSG1 YBX3

Column: advancesADV2020003661-suppl2.xlsx-S2-Unnamed_7
Caption: Click here for additional data file
Genes (83): CIAO2B COX20 CYRIB EIF4A3 EIF4E2 EIF4EBP2 EIF4G1 EIF4G2 EIF5A EIF5B ELANE EMP1 EMP3 ENO1 EPC1 ERH ERI3 ERO1A ESYT1 ETF1 ETFA ETS1 EXOSC3 EXOSC9 EZH2 EZR FA2H FABP5 FADS1 FADS2 FAIM FAM13B FAM32A FASN FAU FBXO5 FBXO7 FDFT1 FDPS FEN1 FH FIP1L1 FKBP1A FKBP3 FKBP4 FKBP5 FLNA FNTA FOSL2 FRYL FTSJ3 FUT7 FYN G3BP1 G3BP2 GABPB1 GADD45GIP1 GART GBE1 GDAP1 GDI2 GGCT GINS2 GINS3 GINS4 GIT1 GLRX2 GLRX3 GLRX5 GLS GLUL GMNN GNA15 GNAI3 GNAS GNB4 GNG2 NIPSNAP2 PIMREG TIMCC TSLIG3A TSLIG3B UBALD2

Column: advancesADV2020003661-suppl2.xlsx-S2-Unnamed_8
Caption: Click here for additional data file
Genes (81): GNPNAT1 GNPTAB GPATCH4 GPRIN3 GRPEL1 GRWD1 GTF2I GTF3A GTF3C6 GUCY1A1 GYPC H1-4 H1-5 H2AC12 H2AC14 H2AC16 H2AC17 H2AC19 H2AC6 H2AC7 H2AC8 H2AX H2AZ1 H2BC13 H2BC14 H2BC15 H2BC17 H2BC3 H2BC5 H3-3B H3C10 H3C12 H3C3 H4C16 H4C3 H4C6 HARS2 HDAC2 HDGF HDLBP HEBP2 HKDC1 HMGA1 HMGB1 HMGB2 HMGCR HMGCS1 HMGN1 HMGN2 HMOX2 HNRNPA1 HNRNPA2B1 HNRNPA3 HNRNPAB HNRNPC HNRNPDL HNRNPF HNRNPH1 HNRNPM HNRNPR HNRNPU HS2ST1 HSP90AA1 HSP90AB1 HSP90B1 HSPA4 HSPA5 HSPA8 HSPA9 HSPBP1 HSPD1 HSPE1 HSPH1 HTATSF1 ID3 IDI1 IL27RA ILF2 JPT1 MACROH2A1 MRPL58

Column: advancesADV2020003661-suppl2.xlsx-S2-Unnamed_9
Caption: Click here for additional data file
Genes (81): ICE1 IMP3 IPO11 IPO4 IQGAP1 ISOC1 IVNS1ABP JARID2 JUND KAT5 KATNAL1 KCTD20 KHSRP KLF10 KLF6 KPNA2 LAGE3 LARP4 LDB1 LDHA LDLR LEF1 LGALS1 LIMS2 LMNA LMNB1 LMO4 LRRC1 LRRC59 LRRFIP1 LSM1 LSM6 LSP1 LY6E LYAR LYRM4 MACF1 MAGOHB MAP4K4 MAPK1IP1L MAPKAPK3 MARCKSL1 MARK2 MAT2B MATR3 MAZ MBD2 MBD3 MCM2 MCM4 MCM6 MCM7 MDFIC MEA1 MED17 MEPCE MGAT2 MICAL2 MIF MKI67 MLEC MLLT11 MMAB MPDU1 MPHOSPH10 MREG MRPL1 MRPL11 MRPL14 MRPL19 MRPL20 MRPL21 MRPL23 MRPL3 MRPL37 MRPL4 MRPL41 MRPL51 MRPL52 NAA38 NIFK

Column: advancesADV2020003661-suppl2.xlsx-S2-Unnamed_10
Caption: Click here for additional data file
Genes (83): MRPL54 MRPL9 MRPS15 MRPS26 MRPS34 MRPS7 MRTO4 MSH2 MSH6 MSMO1 MTA2 MTCH2 MTDH MTFP1 MTHFS MVD MYADM MYD88 MYH9 MYO1G NAA50 NAE1 NASP NBN NCAPG NCOA4 NDN NDST3 NDUFA12 NDUFA6 NDUFAB1 NDUFB2 NDUFB6 NDUFB7 NDUFS7 NET1 NFYC NHP2 NINJ2 NIPA2 NKG7 NME1 NME2 NMI NOC2L NOL11 NOL12 NOL6 NOL7 NONO NOP16 NPM3 NT5DC2 NTPCR NUCLEOLIN NUDCD1 NUDT15 NUP188 NUP62 NUP88 NUTF2 ODC1 OGFOD1 OPA1 OPN3 OSBPL8 OXSR1 PA2G4 PACSIN2 PAF1 PAICS PAK1IP1 PARK7 PARVG PATZ1 PCGF5 PCNA PDCD5 PDE7A PDIA3 PDIA4 PDIA6 PEBP1

Column: advancesADV2020003661-suppl2.xlsx-S2-Unnamed_11
Caption: Click here for additional data file
Genes (82): HACD3 PELO PFN1 PGAM1 PGAM5 PGD PGK1 PGLS PGRMC1 PGRMC2 PHB1 PHF19 PI16 PIGW PIK3R1 PITPNA PITPNC1 PKIA PKM PLEKHA2 PLEKHO1 PLK1 PLP2 PLXNA4 PNPT1 POLA1 POLR2E POLR2F POLR2I POLR2L POP7 PPA1 PPIA PPIB PPIL1 PPM1G PPP1CA PPP1CB PPP1R14B PPP1R16B PPP1R8 PPP2R5A PPP4C PPP6R1 PRDX1 PRELID1 PRKAR1A PRKAR1B PRKCH PRMT1 PRMT5 PRPF19 PRPF31 PRTFDC1 PSAP PSIP1 PSMA3 PSMA7 PSMB1 PSMB2 PSMB5 PSMC2 PSMC5 PSMD1 PSMD11 PSMD12 PSMD14 PSMD2 PSMD6 PSMD7 PSMD8 PSME2 PSME3 PSTPIP1 PTGER4 PTGES3 PTMA PTP4A1 PTP4A2 PTPN6 PUF60 PWP1

Column: advancesADV2020003661-suppl2.xlsx-S2-Unnamed_12
Caption: Click here for additional data file
Genes (80): CNOT9 RAB10 RAB2A RABIF RAC1 RAC2 RAD18 RAD23B RAE1 RALA RAN RANBP1 RANBP2 RAPGEF1 RASGRP2 RASSF3 RBM38 RBM4 RCC1 RCC2 RCN1 REL RFX2 RIOK1 RNF125 RNF8 RNPS1 ROMO1 RPA1 RPL15 RPL26L1 RPL27 RPL36 RPLP2 RPN1 RPN2 RPP21 RPP40 RPS15 RPS19 RPS19BP1 RPS23 RPS25 RPS26 RPS9 RRAS2 RRM1 RRM2 RRP12 RRP36 RRP7A RRS1 RUNX1 RUVBL1 RWDD1 S100A10 SAE1 SAFB SAP30 SC5D SCD SDF2L1 SEH1L SEPHS1 SEPTIN11 SEPTIN7 SEPTIN9 SERBP1 SERF2 SERP1 SET SETMAR SF1 SF3A3 SF3B3 SF3B4 SF3B6 SH2D2A SH3BGRL3 SH3BP5

Column: advancesADV2020003661-suppl2.xlsx-S2-Unnamed_13
Caption: Click here for additional data file
Genes (79): ITPRID2 NELFCD NHERF1 SIVA1 SKA3 SKP1 SLBP SLC25A10 SLC25A6 SLC35B1 SLC5A6 SMARCA2 SMARCA5 SMARCD1 SMC2 SMC4 SMC5 SMCHD1 SNRNP200 SNRNP25 SNRNP40 SNRPB SNRPC SNRPD1 SNRPF SNRPG SOCS2 SOCS3 SP4 SPN SQLE SRA1 SREBF2 SRM SRPRB SRRT SRSF1 SRSF10 SRSF11 SRSF2 SRSF3 SRSF6 SRSF7 SSBP1 SSNA1 STARD4 STARD7 STIP1 STMN1 STRAP SUMO1 SUPT4H1 SURF2 SVIL SYNCRIP SYTL3 TADA1 TAF13 TAGLN2 TAPBP TARBP2 TCEA1 TCP1 TDG TDP2 TECR TES TET2 TEX261 TFAM TGS1 THRAP3 TIMM13 TIMM22 TIMM23B TIMM50 TIMM8B TLE3 TLK1

Column: advancesADV2020003661-suppl2.xlsx-S2-Unnamed_14
Caption: Click here for additional data file
Genes (82): DYNC2I2 EMC6 GFUS NDC1 POLR1F SARAF TM2D3 TMED9 TMEM126A TMEM70 TMPO TMX1 TNPO1 TOMM40 TOMM5 TOP1 TOR3A TOX TP53 TPGS2 TPI1 TPM3 TPP2 TPST2 TPX2 TRA2A TRA2B TRAPPC9 TRIM24 TRIM26 TRIM27 TRIM28 TRMT1 TRUB2 TSN TTLL12 TUBA1A TUBA1B TUBA1C TUBB TUBB2A TUBB4B TWF2 TXNDC17 TXNRD1 TYMS U2AF1 U2AF2 UBA2 UBC UBE2C UBE2D1 UBE2D3 UBE2I UBE2N UBFD1 UBQLN2 UBTF UGP2 UHRF1 UNG USP1 USP37 USP5 UTP18 UTP20 VARS1 VBP1 VCP VDAC1 VIM VKORC1 WDR1 WDR36 WDR43 WDR46 XPO1 XPO4 XPO5 XRCC5 YBX1 YRDC

Column: advancesADV2020003661-suppl2.xlsx-S2-Unnamed_15
Caption: Click here for additional data file
Genes (12): YTHDC1 YWHAB YWHAE YWHAG YWHAH YWHAQ YWHAZ ZBTB16 ZC3H18 ZC3HAV1 ZFR ZWINT
